Paper: PMC9231772
Source: Rummagene, which extracts columns of genes from supplementary tables. Genes are given as human symbols even where the study used another organism, and not in the table's order.

Column: pone.0270634.s011.xlsx-proteome_data-S3
Caption: of sEV fractions isolated by ultracentrifugation of either human plasma [30–32] or serum [33–36] (**S3 Table**)  List of proteins detected in human blood EVs reported in other studies.(XLSX)  Click here for additional data file
Genes (326): PF4V1, F9, LRR1, HBG1, YWHAH, FCN2, ANPEP, C1S, SERPINA10, TUBA4A, PSMA4, PCOLCE, CALM3, CD5L, HPSE, ORM2, TSPAN9, S100A9, LCAT, CAP1, C2, DPP4, PROS1, CAVIN2, APCS, TUBB, GALC, LOC102723407, CRISP3, TTN, APOA2, STOM, CFHR3, ADAM10, TTR, NFATC1, S100A8, OSTM1, QSOX1, CPN2, GP1BA, CFL1, PARVB, MUC16, JCHAIN, ASPM, TFRC, YWHAE, MASP1, BTD, PUS7L, BCHE, PSMB1, ACTB, H4C1, C7, SUN3, KLKB1, PLEK, MVP, SVEP1, CD9, FERMT3, RAD21, ARPC1B, YWHAZ, TNC, CD36, LRG1, MST1, C8B, THBS4, PIK3CB, ANXA1, H2BC13, C1RL, SDCBP, PPBP, SERPINA3, CD59, CAMP, ARPC5, LYZ, PSMA5, ACTA1, ANXA5, APOL1, AHSG, RAB6B, WASHC2C, EFEMP1, FGL1, ANXA3, SPP2, VCL, MBL2, CFD, HBB, CTSG, SLC44A1, CLU, GOLM1, COL6A3, CALML5, CETP, XAB2, PSMA3, EPX, HRG, PROZ, S100A12, PZP, FCN3, C3, SAA1, RANBP3L, LPA, GNA13, B2M, H3C1, SCN11A, SRGN, LDHB, RSU1, DCD, PSMA1, C1QB, C4B, EXTL2, F11R, GANAB, FCGBP, H2AC14, PSMB6, APOF, PCDH11Y, CALR, ANGPT1, CFP, APOD, C8A, APOC3, C1QC, SERPINA4, PLTP, CPB2, DEFA3, PROC, PCYOX1, AZGP1, FLOT1, MASP2, FGB, PSMA6, HPR, ITGA6, PSMA7, KRT2, A2M, PDZK1IP1, C8G, CHD7, F5, RFX7, PIKFYVE, RAP2C, P4HB, RAB10, SRI, CFHR2, SLC4A1, MYH9, F7, HSPA5, KMT2C, FN1, LBP, TEK, FGA, TMBIM1, CA1, ALB, CPAMD8, SERPINA1, CFH, SAA4, CTNNA2, FTL, PSMB2, HPX, ALDOA, CAT, PSMA2, APOM, SERPINA6, GNAI2, C4BPA, GORASP1, CEMIP, ITGB3, CST3, FCGR3A, LIMS1, GPLD1, AGT, UBALD2, PF4, IGLL1, SHTN1, GP1BB, PON1, F13A1, IGF2, GUCY1B1, RELN, CFHR1, PKM, APOC2, GAPDH, TDRD15, TUBA1C, HBD, SELENOP, SAA2, HSPA8, KDM5D, LGALS3BP, SPTLC3, RAP1B, WDR1, FTH1, F12, VWF, C6, ORM1, FGG, AHI1, ATRN, SLC2A3, CD44, CDC5L, ARF1, STXBP1, PSMB8, CFHR5, ANXA11, RBP4, ADIPOQ, PPIA, H3C15, ITIH4, CFI, FCN1, TTYH3, FLNA, CDSN, ANG, SMYD4, RAC1, MTPN, DSC1, HP, ACTR3, LOC102724971, HABP2, CRP, MMRN1, ECM1, UBA1, MSN, SETX, FAM186B, C4BPB, KPRP, VCP, IGFALS, CNDP1, ENO1, PECAM1, LRP1, FETUB, C1R, DOK1, ITGB1, IGFBP3, PFN1, ANXA4, KCTD12, ITGA2B, MPO, CUL1, MRC1, SLC2A1, PIGR, TNS3, TXN, ESAM, CATIP, LTBP1, ARPC2, TLN1, MSTN, GPX3, ITLN2, F13B, APOC1, F10, ANXA7, CD14, TMSB4X, C1QA, CCDC97, MUC5B, ANXA6, TGFBI, GP9, PDCD6, CD81, UBA52, ACTN1, F11, CASP7, ACTG1, AFM, DNAI3, ILK
